Paper: PMC10556272
Source: Rummagene, which extracts columns of genes from supplementary tables. Genes are given as human symbols even where the study used another organism, and not in the table's order.

Column: JBM4-7-e10795-s002.xlsx-Conversion_to_Mouse_bioDBnet-Human_Gene_Symbol
Caption: microRNAs, resulting in 436 candidate genes for downstream analyses in murine datasets (Supplementary Table **S1**)  Table S1. 436 GWAS‐VNN candidate genes  Click here for additional data file
Genes (410): PRRX1, TGFBR3, DAAM2, FAM174A, ZHX3, BICC1, COL1A2, RIPK3, RAB28, GJA1, CHD4, EN1, HRH1, MBL2, GARRE1, SCNN1G, ARRDC2, H4C3, NFIA, PHF13, FAT1, KCNE2, NGEF, MARK3, ITGA9, INSC, TLE3, CCDC91, FBN2, UBE2L3, ERC2, TMEM119, FABP6, PDGFC, JUP, MTA1, RPS6KA5, MUSK, FRZB, UBE2E3, RAB5A, IRS1, EPHA4, BAZ1A, ARHGEF11, ITGA1, TBX3, N4BP2L2, PIEZO1, DLG1, PDE7B, TMTC2, WNT1, KDR, CNOT4, ATXN10, SLC4A4, SPTBN1, TMT1A, MED13L, GNRH1, PRXL2A, AGAP2, ANKRD7, ANAPC1, LNX1, RBM5, ADAMTS14, TGFA, CYP26A1, ADAMTSL1, PDE8A, IRX5, HDAC4, PLPP1, MCPH1, HS3ST3B1, REST, KLF12, SYN3, TCF4, IRS2, NEK6, MGP, ADAMTS6, EMP1, DUSP5, GRB10, ZFHX3, PALMD, CYFIP1, MLPH, STK10, KLF9, RAB18, TEAD1, ZBTB25, NAA38, PLPP3, ABO, CDK6, GTF2I, ZFAT, DLC1, CAMSAP2, ANK3, UROC1, WNT2B, MC4R, PHLDB1, RSPO2, TANC1, KLHL38, IKZF2, ESR1, MEPE, SBNO2, SERPINC1, CATSPER3, BTBD16, PPCDC, BNC2, DEPTOR, BANF2, CDH6, WIPF3, FBXL2, LLGL2, MKLN1, FBXW4, ETFA, IGDCC4, EYA1, WLS, SLC1A3, PPARD, CCR1, RAB35, DOCK9, HCN4, FGFRL1, ARHGAP15, RREB1, ADAM12, GPAT3, MPDZ, ZNF460, AHNAK, SEMA3D, TNFRSF11A, PCNT, XRCC4, SLCO1B1, KREMEN1, MMP16, ABRAXAS2, ZBTB40, LRP5, LPAR3, TIAM2, SOX5, INPP5A, COTL1, TULP4, FLI1, DICER1, SMOC1, LRMDA, CADM1, PTPRJ, FOSB, RERE, RHPN2, GHR, CORO6, SMG1, LCORL, RBMS3, PTCH1, NOS1AP, ITK, BMP4, NPR2, PTPRD, ADCY5, PDHX, MSMO1, EPB41L2, DISP1, ITIH4, SETBP1, DNMT3A, PRKD2, PAPSS2, CRB1, GNG7, RFX2, CMIP, APC, DPYD, BMP5, FMN2, TRIM27, AQP1, EHD4, THBS3, CRADD, RUNX1T1, LRP4, CAPZB, WWC2, MRPS28, FMNL2, TMEM135, KCNMA1, ZNF800, TMEM43, RARB, TRIM2, LITAF, TENT5A, KICS2, FLCN, SYNPO2, FHOD3, CTPS1, TMEM263, SMAD9, MS4A6A, ARL14EP, CYB5B, SEPTIN5, LEKR1, CYP3A7-CYP3A51P, SOST, KLF4, CYBRD1, ZZEF1, ZBTB38, RAD51B, DGKG, CELSR2, IRF2BP2, SP7, PKNOX2, THADA, HIPK1, DENND2B, CSNK1G3, FRS2, RANGAP1, ARSB, HOXD11, COX4I2, PSMB3, MEIS1, MGMT, RASGRF2, NFE2L1, ADH1B, TRIB2, BIN3, GPC6, ADGRD1, SULT1E1, KLHL17, EBF1, RBPJ, TCF7L1, EXOSC10, BCL11A, HHAT, ADCY9, LRRC1, SMAD3, PSEN2, HLA-A, VPS13B, CTLA4, MARCHF2, RSPO3, PKD2L1, PPM1H, SEPTIN9, PKN2, LTBP3, B4GALNT3, SPIDR, SNX13, ARID1A, KLF6, SF3A3, ZBTB17, MMP14, PRKD3, YAP1, EMP2, TMEM18, WNT16, SUPT3H, AXIN1, ITPR2, SGIP1, SERTAD2, USP3, PRKCE, SH3RF3, PLEKHM3, UBAP2, MSH6, SOBP, SEPTIN11, FOXK1, RGS9, FOXN3, FRMD7, ARHGAP26, PPP6R2, HS6ST1, TET2, TBX15, CABLES1, MBNL1, OTUD7B, FAM227A, NFIX, IQGAP1, CD109, MEOX2, SLC5A11, SEMA6D, NEGR1, FZD7, PRELID1, NDP, STARD3NL, TMED10, EYA4, SLC4A2, TNFRSF11B, TCF7L2, ACTRT2, HECW2, TRABD2B, HSPA4, TRPS1, JAZF1, SMAD7, TMEM92, FAM168A, SLC27A5, RHOJ, FBXW5, ENDOD1, ITGB5, FAT3, MIMS1, SLC8A1, SAV1, NIBAN2, PRKAR2A, RAB11FIP4, ATXN7L1, SMG6, BAD, TXLNB, TGFBR2, AXL, SMARCAD1, SPATA13, LRRC8C, CALCRL, ANKFN1, DOCK8, UBE3D, KIAA1549, PLAG1, ARHGAP24, E2F1, MYH9, PPP1CB, BCAS3, SEMA3E, KIAA1614, STK3, NTN1, COL11A1, CTNNB1, NAV3, DLX5, PLXDC2, FAM111A, KLF11, OTUD4, MACF1, DNM3, CYP19A1, DAB2, THRB, EYA2, NAB1, TACR3, NT5C2, PJA2, ZCCHC24, FOXK2, ABR, ARID1B, AMZ1, ZNF689
